Paper: PMC9537345
Gene lists read by software from the paper's tables and supplementary files (Rummagene). Names were converted to human gene symbols, whatever the organism studied; row order is not kept.

Column: HUMU-43-1629-s002.xlsx-CMC_RI_PSI-Unnamed_2
Caption: IR events with PSI values that fit the constraint of IQR ≥ 0.10 (Table **S3**)  Supplementary information  Click here for additional data file
Genes (140): AKAP8L ANKZF1 AP1G2 APEX1 ARAP1 ARGLU1 ASGR1 ATG16L2 BCKDK BTBD19 CAD CCDC14 CCDC57 CCDC9B CCS CDC42SE1 CDCA7 CDK5RAP3 CENPT CHKB CIRBP CRACR2B CUL7 CYTH2 DDIT3 DDX17 DDX39A DDX5 DDX55 DGCR8 DHRS1 EIF2B4 EIF2B5 EIF4A2 EWSR1 FADS3 FAM50A FBXL6 FUS GADD45B GALE GLYCTK GTPBP2 GTPBP3 GUK1 HAUS5 HDAC10 HNRNPH1 HNRNPH3 HNRNPLL HNRNPU HSF4 IFFO1 IKBKB IMP4 IPO4 IRF3 ITGA5 KRI1 LZTR1 MAN2C1 METTL17 MICALL2 MINK1 MRNIP MSH5 MTG1 MUS81 NAPRT NARF NECAB3 NELFCD NELFE NME4 NPEPL1 NT5C3B OGT OPLAH PAN2 PGGHG PHF1 PHF19 PHPT1 PIDD1 PILRB PNISR POLR3GL PPOX PTK7 QTRT1 RAB24 RBM25 RBM3 RBM39 RBM5 RBM6 RBM8A RCCD1 RFNG RHOT2 RNF207 RNF44 SCRN2 SETD6 SGSM3 SKIC2 SPACA6 SPAG5 SPHK1 SPSB3 SREBF1 SRRM1 SRSF5 SRSF7 SYVN1 SZT2 TAF15 TAF1C TCIRG1 TFR2 TIAL1 TJAP1 TMEM259 TOP3B TPCN1 TPM1 TRABD TRMU TTLL3 WDR13 WDR45 WDR6 WDR73 YBX3 YDJC YJU2B ZGPAT ZNF655 ZSCAN25 ZSWIM8

Column: HUMU-43-1629-s004.xlsx-Sheet1-Unnamed_2; HUMU-43-1629-s003.xlsx-Supplemental_Table2-Unnamed_2
Caption: values should be ≥ 10%. After applying this filter, 198 IR events remained (Table **S1**)  Supplementary information  Click here for additional data file
Genes (145): AKAP8L ALDH16A1 AMDHD2 ANAPC5 ANKZF1 AP1G2 ARAP1 ATG16L2 AUP1 BTBD19 CAD CC2D1B CCDC14 CCDC183 CCDC57 CCS CDC42SE1 CDK5RAP3 CENPT CHKB CIAO1 CIRBP CRACR2B CREBZF CYTH2 DCAF11 DDIT3 DDX17 DDX39A DDX5 DDX55 DGCR8 DHRS1 DVL3 EIF2B5 EIF4A2 ENO2 EWSR1 FADS3 FAM219B FAM50A GADD45B GALE GLYCTK GSTK1 GTPBP2 GTPBP3 GUK1 HAUS5 HDAC10 HNRNPA1 HNRNPH1 HNRNPH3 HSF4 IFFO1 IKBKB IMP4 IPO4 ISYNA1 ITGA5 JMJD7-PLA2G4B LSS MAN2C1 MCM7 METTL17 MICALL2 MINK1 MRNIP MRPL38 MTG1 MUS81 MZF1 NARF NELFCD NELFE NME4 NPEPL1 NR2C2 NT5C NT5C3B OGT OPLAH PAN2 PDXDC1 PGGHG PHF1 PHPT1 PIDD1 PILRB PNCK PNISR PPOX PTK7 RAB24 RBM25 RBM3 RBM39 RBM5 RBM6 RCCD1 RFNG RHOT2 RNF207 RNF213 SEC14L1 SETD6 SGSM3 SKIC2 SOCS2 SPACA6 SPAG5 SPHK1 SPSB3 SREBF1 SRRM1 SRSF5 SRSF7 STX4 STXBP2 SYTL1 SYVN1 SZT2 TAF15 TAF1C TCIRG1 TFR2 THOP1 TIAL1 TMEM259 TOP3B TPCN1 TPM1 TRABD TRMU TTLL3 WDR45 WDR6 WDR73 XPOT YBX3 YDJC YJU2B ZNF655 ZSCAN25 ZSWIM8

Column: HUMU-43-1629-s004.xlsx-Sheet2-Unnamed_2
Caption: values should be ≥ 10%. After applying this filter, 198 IR events remained (Table **S1**)  Supplementary information  Click here for additional data file
Genes (229): AKAP8L ALDH16A1 AMDHD2 ANAPC5 ANKRD13D ANKZF1 AP1G2 APEX1 ARAP1 ATG16L2 AUP1 BABAM1 BCKDK BTBD19 CAD CARS1 CC2D1B CCDC14 CCDC183 CCDC57 CCNL2 CCS CD46 CDC42SE1 CDCA7 CDK5RAP3 CENPT CHKB CIAO1 CIRBP CLK1 CPSF1 CRACR2B CREBZF CSNK1G2 CYTH2 DCAF11 DDIT3 DDX17 DDX39A DDX5 DDX55 DGCR8 DHPS DHRS1 DHRS2 DNHD1 DPH7 DUS1L DVL3 EEIG1 EIF2B4 EIF2B5 EIF4A2 EIF4G2 ENO2 EWSR1 FADS3 FAM219B FAM50A FCGRT FUS GADD45B GALE GIGYF1 GLYCTK GNPTG GSTK1 GTF2F1 GTPBP2 GTPBP3 GUK1 HAUS3 HAUS5 HDAC1 HDAC10 HMG20B HMGN1 HNRNPA1 HNRNPH1 HNRNPH3 HSF4 IFFO1 IKBKB IMP4 INO80E IPO4 IRF3 ISYNA1 ITGA5 JMJD7-PLA2G4B KLF6 LIME1 LMNA LONP1 LSS LUC7L MAF1 MAN2C1 MAT2A MCM7 MED15 METTL17 METTL3 MICALL2 MINK1 MKRN1 MRNIP MRPL38 MTG1 MUS81 MXD3 MYBBP1A MZF1 NARF NDUFV1 NECAB3 NELFCD NELFE NFE2L1 NISCH NLRP1 NME4 NONO NPEPL1 NR2C2 NT5C NT5C3B NT5DC2 OAZ1 OGT OPLAH PAN2 PCBP2 PDXDC1 PELP1 PFKL PGGHG PHF1 PHF19 PHPT1 PIDD1 PILRB PLXNB1 PNCK PNISR POLR3GL PPM1F PPOX PPP1R12C PRODH2 PRPF31 PSRC1 PTBP1 PTK7 PTMA PTTG1 RAB24 RBM25 RBM3 RBM39 RBM5 RBM6 RCCD1 RFNG RHOT2 RNF207 RNF213 SEC14L1 SETD6 SGSM2 SGSM3 SKIC2 SLC12A4 SLC25A3 SLC25A37 SLC2A11 SLC2A4RG SOCS2 SPACA6 SPAG5 SPATA20 SPHK1 SPSB3 SREBF1 SRRM1 SRSF5 SRSF7 STX10 STX16 STX4 STXBP2 SYTL1 SYVN1 SZT2 TAF15 TAF1C TCF25 TCIRG1 TFR2 TGOLN2 THAP7 THOP1 TIAL1 TMEM259 TNS2 TOP3B TPCN1 TPM1 TPR TRABD TRMU TSLIG3C TTLL3 UNC93B1 USP36 VARS1 WDR45 WDR6 WDR73 XPOT YBX3 YDJC YJU2B ZFC3H1 ZKSCAN1 ZNF655 ZSCAN25 ZSWIM8

Column: HUMU-43-1629.nxml--Modulator
Caption: effect as determined by the sign of the interaction term. This analysis resulted in **1**  Modulators affecting the serine and arginine rich splicing factor 1 (SRSF1)‐intron retention target relationshipATG10UIMC1CBR3‐AS1GSTM4PPIL3LRRC27IAH1PRIMPOLPOLDIP2LYRM4ALG8PMS2TRANK1
Genes (12): ALG8 ATG10 GSTM4 IAH1 LRRC27 LYRM4 PMS2 POLDIP2 PPIL3 PRIMPOL TRANK1 UIMC1
